Paper: PMC10193241
Source: Rummagene, which extracts columns of genes from supplementary tables. Genes are given as human symbols even where the study used another organism, and not in the table's order.

Column: mmc1.docx-1-Name
Caption: Supporting Figures S1–S9 and Tables S1 and S2
Genes (31): FOXL1, FOXB1, FOXG1, FOXP1, FOXK1, FOXP4, FOXR2, FOXD1, LEF1, FOXF2, TCF7L1, FOXC1, FOXD3, FOXH1, FOXC2, FOXO6, TCF7L2, FOXD2, FOXP3, FOXO4, FOXI1, FOXA2, FOXP2, FOXA3, FOXN3, FOXA1, TCF7, FOXE1, FOXO3, FOXK2, FOXS1
